Gene lists read by software from the paper's tables and supplementary files (Rummagene). Names were converted to human gene symbols, whatever the organism studied; row order is not kept.

Genes (56): ASH2L, CEBPA, CEBPB, CHD8, CREBBP, CTCF, EBF1, EBF2, EP300, ETS1, FOS, FOXA1, GATA1, GATA2, GATA4, HAND2, HDAC3, HNF4A, HNF4G, IRF4, JUNB, JUND, KDM1A, KMT2B, MED1, MED12, MITF, MXI1, MYC, NANOG, NCOR1, NFIA, NR1D1, NR3C1, PAX5, PAXIP1, PBX1, POLR2A, PPARA, PPARG, PRDM15, RAD21, RELA, RUNX1, RUNX2, RXRA, RXRG, SMARCA4, SMC1A, SPI1, STAT3, STAT5A, TAF7L, TBX21, TLX1, VDR
Column: pone.0328551.s001.xls-Fig5-Unnamed_1

Paper: PMC12312960
